Paper: PMC13561939
Gene lists read by software from the paper's tables and supplementary files (Rummagene). Names were converted to human gene symbols, whatever the organism studied; row order is not kept.

Column: Table1.xlsx-Table_S2-Supplementary_Table_S2_84_DEGs_between_Responders_and_Non-responders_in_81_rectal_cancer_patients
Genes (76): AIF1L AKR1C3 ANO6 ARL11 ASPG B4GALT6 BAHCC1 BEAN1 C4BPA C4BPB C6orf15 CATSPERB CCDC85A CCDC9B CDHR2 CEACAM3 CFI CXCL11 DDIT4L DEFA5 DEFA6 DYRK1A FADS6 FGF18 FLNC FOLR1 GNA15 GSTA5 HGD IFI44 IFI44L IFIT1 IL23A KIAA1549L KIF26A KLK6 KRABD1 KREMEN1 LEMD1 LIMCH1 LRRTM1 LYZ MIA NOTUM NRXN3 OAS2 OTUB2 P2RX5 PCCA PCDH20 PCDHB8 PDZRN3 PLA2G4A PTGS1 PXDC1 RBP1 RSPH14 SEMA3B SEMG1 SERPINA1 SERPINA3 SHC2 SHF SMAD9 SP5 SPINK1 SPINK4 SPTSSB TAF9B TESC TMPRSS5 TNFRSF6B TPO TREH UBD XAF1

Column: Table1.xlsx-Table_S3-Supplementary_Table_S3_191_DEGs_between_Responders_and_Non-responders_in_GSE150082
Genes (178): ABCA12 ABCB1 ABCG2 ACOXL ADGRG7 ADH1A ADRA1B ADTRP AIM2 ALDH1L1 ANKRD29 AQP3 AQP8 AR BEST4 BHLHE41 C5orf58 CA2 CCDC85A CCL5 CD79B CDCA4 CHGA CHRNA1 CLIC5 CNTN3 COLEC12 CR2 CRTAM CXCL13 CYBRD1 DACT2 DDX60 DGKG DMKN DMRTC1 DNAH2 DPYD EDN2 EGF EIF4E3 ENPP3 EPB41L3 EPB41L4A EPHB1 EYA2 FABP1 FAM124B FAM169A FASLG FCRL2 FCRLA FDCSP FGF20 FGL2 FHOD3 FMO5 FOXJ1 FSIP1 GALNT8 GAS2 GLRA2 GPR18 H4C1 HDAC9 HERC5 HERC6 HLA-DPA1 HLA-DPB1 HLA-DQA1 HLA-DQB2 HMCN1 HOXD1 HOXD10 HOXD11 HOXD13 HOXD9 HPGD HSPB3 HTR4 IFI16 IFI44L IFIT1 IFIT2 ISG15 KCNH8 KLRC4 KRT39 KRT40 KRTAP19-8 LRMDA LRRN2 MCOLN2 MMP1 MMP3 MPP1 MS4A1 MS4A12 MX1 MYLK NCCRP1 NDN NEFL NELL2 NEUROD1 NME5 NPTX2 NRG4 OAS2 OR5L2 OTOP2 P2RY1 PADI1 PARD6G PCCA PDE6A PEBP4 PGM5 PI16 PKIB PLA1A PLA2G4D PLCL2 PLXNA2 POU2AF1 PPP2R3A RBM24 RSAD2 RSU1 RUNDC3B S100A2 SAMD9 SAMD9L SECTM1 SELENOP SELP SERTAD4 SHF SLC14A1 SLC16A9 SLC26A2 SLC38A11 SLC4A4 SLCO2A1 SP5 SPACA4 SPIB SRPK3 SSPN SST SSTR2 ST6GAL2 STK33 TBC1D9 TCL1A TEX11 THBS4 TIGIT TLR3 TMEM171 TMPRSS5 TMSB15B TNFSF4 TP53INP2 TRANK1 TRIM58 TRPM6 UBD UGT1A6 UGT1A8 UGT2B15 UNC5B WDR72 WSCD1 XKR6 ZDBF2 ZIC4 ZNF518B

Column: Table1.xlsx-Table_S4-Supplementary_Table_S4_The_195_differentially_expressed_genes_between_Responders_and_Non-responders_in_GSE209746
Genes (195): ACP7 ACTL8 ADAMTS20 ADCY2 ADGRG7 ADRA2C AFP AKAP4 AKR1D1 ALOX12B ANKRD33 ANPEP APOB ARMC3 ASTN1 ATP12A B3GNT6 B4GALNT2 BANK1 BEX1 BHLHA9 BLK C5orf47 C6orf15 CACNA1B CALCA CBLN1 CBLN2 CCDC166 CCL25 CDC20B CDH16 CDH7 CELF3 CES1 CFHR4 CHRNA4 CIBAR2 CLDN10 CLEC3A CNR2 COL19A1 COL9A3 CPNE4 CPS1 CRIPTO3 CTSE CXCL13 CXCR5 CYP4X1 DAPL1 DDX53 DYDC2 EMX2 FABP9 FAM177B FBN3 FCER2 FCRL1 FCRL2 FCRL3 FCRLA FGF19 FGF20 FGF23 FGF3 FMN2 FOLR1 FOXI3 FOXJ1 FRMPD2 FZD10 GABRB2 GABRP GALNT13 GATA4 GBX2 GLB1L3 GP2 GRIP2 GSG1L HDGFL1 HOXC12 HOXC4 IFI44L IGF2 IGFBP1 IL17F IL36RN INHBB IRAG2 KCNV1 KLK10 KLK4 KLK6 KLK7 KLK8 KRT83 KRTAP10-8 KRTAP5-4 L1CAM LBP LDHC LEFTY2 LGSN LIN28B LMX1B LPO LY9 MAGEA4 MAPK4 MEIOSIN MKRN3 MMP20 MMP8 MTTP MYO3A MYT1 NHLH2 NMUR2 NOTUM NPC1L1 NPY1R NTRK2 NTS NTSR1 NWD2 OBP2B ODAM OR51B5 OR51I2 OR51Q1 OR7D2 ORM1 OTOF PAX5 PAX7 PCDH11X PHYHIPL PIWIL1 PLA2G2E PLPPR5 PNMA5 POTEE POU4F1 PPBP PRSS33 PRSS56 PSORS1C2 RDH8 REG3A REG4 RGR RIIAD1 RNF182 SCN1A SCRT1 SEC14L3 SIK1 SIX2 SLAIN1 SLC18A1 SLC26A3 SLC27A6 SLC6A19 SMPX SNAP25 SOX2 SPP1 SYCE1 TCN1 TDRD1 TENM1 TGM3 TH TM4SF4 TMPRSS11E TMPRSS5 TNFRSF13C TOX TRIM72 TRPM8 TTC29 TUBB2B UGT1A9 UGT2B10 UNC13A UTS2R VAX1 VPREB3 VSTM2L WIF1 XKR7 ZNF300 ZNF556
